Paper: PMC11017287
Source: Rummagene, which extracts columns of genes from supplementary tables. Genes are given as human symbols even where the study used another organism, and not in the table's order.

Column: BLOODA_ADV-2023-011517-mmc1.pdf-0-Unnamed_0
Genes (19): CDC50A RRAGC S1PR2 SETD1B SF3B1 SGK1 SLC22A16 SLCO1A2 SOCS1 SPIB STAT3 STAT6 TBL1XR1 TCF3 TCL1A TET2 TMSB4X TNFAIP3 TNFRSF14

Column: BLOODA_ADV-2023-011517-mmc1.pdf-0-Unnamed_1
Genes (8): TP53 TRAF2 TRAF3 UBE2A UBR5 XBP1 ZEB2 ZFAT
